Paper: PMC11049857
Source: Rummagene, which extracts columns of genes from supplementary tables. Genes are given as human symbols even where the study used another organism, and not in the table's order.

Column: ijms-25-04560.nxml-Table_1-Factors
Genes (8): DKK1, FGF7, GDF15, HGF, KITLG, PTN, SFRP2, WIF1

Column: ijms-25-04560.nxml-Table_3-Factors
Genes (8): FGF7, HGF, KITLG, MAP3K14, NGF, SFRP2, VEGFA, WIF1
